Paper: PMC8360495
Source: Rummagene, which extracts columns of genes from supplementary tables. Genes are given as human symbols even where the study used another organism, and not in the table's order.

Column: v1.xml-Table_2-MAP
Genes (8): MAP9, MAP7, DCLK1, MAP2, DCX, MAP1B, MAP1S, MAP1A
